Paper: PMC13586248 (part 2 of 2)
Source: Rummagene, which extracts columns of genes from supplementary tables. Genes are given as human symbols even where the study used another organism, and not in the table's order.

Column: 41598_2026_58977_MOESM1_ESM.pdf-114-CLIC1
Genes (21): ABHD12, ADAM9, AK4, CD164, CSTB, EGFR, GAREM1, GFPT1, HEBP1, INPP1, IRS1, MLLT3, MPC2, OBI1, ONECUT2, PIM3, RASA2, SEC23A, TPD52, TXN, WEE1

Column: 41598_2026_58977_MOESM1_ESM.pdf-115-CLDN61
Genes (17): AGTR1, ARF6, ARL5B, BICD1, BKGD, BLVRB, CCDC186, CDC50A, CXADR, DDIT3, FAM13A, IBTK, INSIG2, MYL12B, SH3RF1, TF, VDAC2

Column: 41598_2026_58977_MOESM1_ESM.pdf-116-DRAM2
Genes (16): AFF1, ANO6, CCSER1, EGLN1, EPB41L2, HIGD2A, HOOK2, LCOR, OXSR1, PCBD1, PDLIM5, RNF114, TES, TMCC1, TOR1AIP2, TSPAN3

Column: 41598_2026_58977_MOESM1_ESM.pdf-117-SMAP11
Genes (20): COX6A1, CTNND1, DAPK1, EFNB2, ESPN, FGD4, INO80D, MIMS1, POLR1D, PTPRF, RPL12, RPL26, RPL29, RPL39, RPS18, RPS19, RPS27, SPRY2, SUN1, VAPA

Column: 41598_2026_58977_MOESM1_ESM.pdf-118-RPS81
Genes (19): APOC1, ETFB, IFNGR2, KALRN, MAN2A1, RBM7, RESF1, RPL10, RPL11, RPL31, RPL32, RPL9, RPS11, RPS27A, RPS3, RPS6, SEMA6A, TOP1, UBA6

Column: 41598_2026_58977_MOESM1_ESM.pdf-119-TOMM7
Genes (18): ACADVL, ATP1A1, BRAP, CCND1, COMT, COX17, FAM3C, GMCL1, HSD17B11, MXI1, PRDX6, RGS2, RPL34, RPL37, RPS27L, SPRED1, TFRC, ZFAND5

Column: 41598_2026_58977_MOESM1_ESM.pdf-120-PRELID1
Genes (16): CHPT1, CLCN3, EGR1, GCHFR, HNMT, KDM6A, KIF21A, LRBA, NEU1, RNF149, RNF7, SMIM31, SRI, TGIF1, WASL, ZFP36L2

Column: 41598_2026_58977_MOESM1_ESM.pdf-121-STK24
Genes (20): ABLIM1, ARHGAP5, BFAR, CHMP1B, CORO1C, DBI, DHCR7, ECH1, ETFA, GSTK1, IFI27L2, KCMF1, KRAS, PICALM, PRR13, PTTG1IP, PWWP2A, RPS5, UGDH, ZNF91

Column: 41598_2026_58977_MOESM1_ESM.pdf-122-RPL23
Genes (18): BAX, CCDC50, CERT1, DAZAP2, ETNK1, IER5L, ILK, MMP24OS, NACA2, NENF, PAM, PHPT1, PRDX1, RAB6A, RPS9, SH3D19, SIPA1L1, TMEM59

Column: 41598_2026_58977_MOESM1_ESM.pdf-123-CHMP4B
Genes (20): ARFGEF1, BTG1, EIF1, GDE1, HELZ, LMAN1, LRRC75A, MGST3, NPEPPS, NRBF2, PCMTD1, PDCD10, PPP2CB, ROR2, RPL37A, RPS6KA3, SECISBP2L, SLK, SMIM15, TBL1XR1

Column: 41598_2026_58977_MOESM1_ESM.pdf-126-EEF2
Genes (14): AP1S1, BRI3, CHURC1, COMMD6, FLOT1, HCFC1R1, HILPDA, HMGCS1, MSMO1, NOP53, NR2F6, PSAP, RABGGTB, SCP2

Column: 41598_2026_58977_MOESM1_ESM.pdf-127-CDV31
Genes (17): AMBP, B3GALT1, BEX1, CLU, COL4A6, CTNND2, FRAS1, GRB14, HHEX, HSP90AA1, LAMA1, RALYL, SLC4A4, SMC3, SOX6, SULT1E1, TTYH1

Column: 41598_2026_58977_MOESM1_ESM.pdf-140-NUCB22
Genes (14): BRAF, CLDN18, CTSH, GRSF1, IQGAP2, L1TD1, MSMB, NKX6-2, ORMDL1, PLLP, SLC25A13, SULT1C2, UPK1B, VSIG1

Column: 41598_2026_58977_MOESM1_ESM.pdf-157-CYBA2
Genes (17): AGXT, AHCY, AHSG, ALB, ANGPTL8, APOC2, APOC3, APOH, ERG28, FGA, FGL1, HP, IGFBP1, ITIH1, LBP, MRPS12, SERPIND1

Column: 41598_2026_58977_MOESM1_ESM.pdf-158-SERPINA6
Genes (20): AGT, AKR1C1, APOA2, APOB, ARG1, ASGR1, C3, CCL20, CFB, F10, FABP12, FGG, FXYD2, ITIH2, PLG, RBP4, SERPINA12, SERPINA3, SERPINF2, TM4SF5

Column: 41598_2026_58977_MOESM1_ESM.pdf-192-TECR1
Genes (16): CYB5B, EI24, EXOSC7, IPO5, IPO7, LARP1B, LRPPRC, MRPL1, MRPL45, NDUFA9, OXA1L, THOC6, TMX2, TOMM70, UBAC2, UQCR10

Column: 41598_2026_58977_MOESM1_ESM.pdf-194-ECHS12
Genes (17): CHCHD1, DNAJC19, HSD17B12, JAGN1, MAT2A, MRPS16, MRPS17, MRPS33, MRPS7, NDUFAF2, PMPCB, PPIH, PTRHD1, SDHD, TIMM10, URM1, ZNF593

Column: 41598_2026_58977_MOESM1_ESM.pdf-197-RBP7
Genes (26): ADGRL4, AQP1, BACE2, CDH5, CHRM3, CLDN10, CLDN5, CLEC14A, DEPP1, ECSCR, ENPP2, ERG, EVA1C, ICAM2, KCNQ3, MMRN1, MMRN2, MYCT1, PALMD, PECAM1, PRKCH, PROCR, PTPRB, S1PR1, SOX17, SYTL4

Column: 41598_2026_58977_MOESM1_ESM.pdf-198-KLHL4
Genes (27): AFAP1L1, ANGPTL4, C2CD4B, CA8, CALCRL, CD55, CLEC2B, CNKSR3, DOCK9, ESAM, FILIP1, FLI1, FLT1, GALNT18, IL33, LEPR, LMO2, LRATD1, MCTP1, PCDH10, PDZD2, PMP22, PREX2, RHOJ, SHANK3, TMEM255B, ZBTB16

Column: 41598_2026_58977_MOESM1_ESM.pdf-199-IRAK3
Genes (21): ANGPT2, BCL6, CRIM1, CSGALNACT1, HBEGF, HSPG2, IL3RA, ISG20, KLF2, MAST4, NCAM2, NHERF2, OTULINL, PLPP1, RAPGEF5, SNRK, TMEM100, TMTC1, TOX2, VEGFC, ZFPM2

Column: 41598_2026_58977_MOESM1_ESM.pdf-200-TBC1D9
Genes (23): ADAMTS9, CAVIN1, CCNY, CDK17, CRIP2, FBXL7, ITGA5, ITPR2, LIMK2, MEF2C, MYLIP, NEDD9, NFIB, NNAT, NPDC1, NRN1, RAPGEF1, RNASE1, RPS6KA2, ST6GALNAC3, TANC2, TGM2, WWTR1

Column: 41598_2026_58977_MOESM1_ESM.pdf-201-FCHSD2
Genes (18): CAV1, CFH, FKBP5, HIF3A, LIMCH1, MSN, MTRF1L, MTSS1, NR5A2, PEAK1, PLAUR, RGS3, RPGR, SETBP1, SP100, TBC1D4, TNFRSF10D, VAMP5

Column: 41598_2026_58977_MOESM1_ESM.pdf-203-TCF42
Genes (15): ACKR3, AMD1, ANKRD37, ARHGAP29, ARHGEF7, CEMIP2, CYYR1, FOSL2, GJC2, IPO11, KAT6A, LHFPL6, MTUS1, PLXDC2, YWHAH

Column: 41598_2026_58977_MOESM1_ESM.pdf-205-GNG112
Genes (15): ARRDC3, BCAP29, CGNL1, ENO2, GOLPH3, GRAMD1A, HERC1, NR3C1, PLS3, RELL1, STX12, TNIP1, UVRAG, YES1, ZMIZ1

Column: 41598_2026_58977_MOESM1_ESM.pdf-225-OIT3
Genes (21): ADGRF5, CD40, CD93, CRHBP, DIPK2B, DYSF, EHD3, FGF23, GJA4, GMFG, GNA14, HECW2, LYVE1, NRGN, PPP1R16B, RASGRP3, RASIP1, SOX18, SPP1, TBXA2R, TIE1

Column: 41598_2026_58977_MOESM1_ESM.pdf-227-ENG
Genes (15): ARHGAP31, ARHGDIB, COL15A1, FURIN, KLHL41, NOTCH1, PHACTR1, PLEKHG1, PLPP3, RNASE11, SCHIP1, SLC27A3, TMEM88, TNFSF10, TSPAN18

Column: 41598_2026_58977_MOESM1_ESM.pdf-228-CD82
Genes (14): ADA, BAALC, CPNE2, DISC1, DOCK6, EHD4, JAM3, LYN, MARCHF2, PLCL1, PPP1R18, SH3BP5, SRPX, TNFRSF1B

Column: 41598_2026_58977_MOESM1_ESM.pdf-307-Geneid
Genes (32): ACKR1, ADH7, ALDH3A1, ART5, BPIFB2, CCN5, CELF5, CHRM2, CYP1A1, CYP1A2, CYP3A4, DLK1, DRD1, HS3ST2, LGR5, LHX6, LYPD2, RGSL1, RHBG, RSPO2, SERTM2, SLC12A1, SLC13A3, SLC1A7, SLC22A11, SLC6A2, SLCO1B3, SOSTDC1, SYT10, TERB2, TLL1, WNT2

Column: 41598_2026_58977_MOESM1_ESM.pdf-307-Symbol
Genes (33): ACKR1, ADH7, ALDH3A1, ART5, BPIFB2, CCN5, CELF5, CHRM2, CYP1A1, CYP1A2, CYP3A4, DLK1, DRD1, HS3ST2, LGR5, LHX6, LYPD2, RGSL1, RHBG, RSPO2, SERTM2, SLC12A1, SLC13A3, SLC1A7, SLC22A11, SLC6A2, SLCO1B3, SOSTDC1, SYT10, TERB2, TLL1, WNT2, XK

Column: 41598_2026_58977_MOESM1_ESM.pdf-308-ENSG00000237637
Genes (29): BHLHA9, BMP6, BMPR1B, BRINP1, CRIPTO, CRIPTO3, DGKG, DHRS9, FGF2, FRMD7, GATA5, GPNMB, HHIP, KANK4, KCNJ5, NKD1, OAT, PCDHAC2, RSPO3, SELP, SGIP1, SLC17A8, SP5, SPINK1, SYT1, TLX1, TMEM154, TREM2, ZNF804A

Column: 41598_2026_58977_MOESM1_ESM.pdf-308-FRY-AS1
Genes (30): BHLHA9, BMP6, BMPR1B, BRINP1, CRIPTO3, DGKG, DHRS9, FGF2, FRMD7, GATA5, GPNMB, HHIP, KANK4, KCNJ5, NKD1, OAT, PCDHAC2, RASL10B, RSPO3, SELP, SGIP1, SLC17A8, SP5, SPINK1, SYT1, TLX1, TMEM154, TREM2, XK, ZNF804A

Column: 41598_2026_58977_MOESM1_ESM.pdf-309-ENSG00000104951
Genes (35): ADM2, APBA2, ASCL1, ATP8B3, AXIN2, C14orf180, CNTNAP2, COL21A1, CXCL14, CYP26B1, DHRS2, DPP4, FGF21, FGFBP2, GLUL, HPSE, HSPA6, HYDIN, KCNIP2, KIF25, LAMA3, LRRTM4, NOTUM, PEG10, PHYHIP, PITPNM3, RAMP1, RD3L, RND2, SLC16A7, SOWAHD, TBX3, TNFRSF19, TPPP, VLDLR

Column: 41598_2026_58977_MOESM1_ESM.pdf-309-IL4I1
Genes (37): ADM2, APBA2, ASCL1, ATP8B3, AXIN2, C14orf180, CNTNAP2, COL21A1, CXCL14, CYP26B1, DHRS2, DPP4, FGF21, FGFBP2, GDF2, GLUL, HPSE, HSPA6, HYDIN, KCNIP2, KIF25, LAMA3, LRRTM4, NOTUM, PEG10, PHYHIP, PITPNM3, RAMP1, RD3L, RND2, SLC16A7, SOWAHD, TBX3, TNFRSF19, TPPP, VLDLR, XK

Column: 41598_2026_58977_MOESM1_ESM.pdf-310-ENSG00000095596
Genes (32): ABHD1, ACP5, CEACAM3, CLDN2, CNKSR2, CPXM2, CYP2E1, ELN, EOMES, GTF2IRD1, IL13RA2, KAZALD1, KLRF1, LRRC31, MROH2A, MTMR11, OMG, OTOA, PDE6G, PLA2G7, PLIN1, PPBP, PTGDR, RAB42, RENBP, RHOBTB1, SLC37A2, SNTG1, TRHDE, UST, VSTM2L, WNT11

Column: 41598_2026_58977_MOESM1_ESM.pdf-310-CYP26A1
Genes (33): ABHD1, ACP5, CEACAM3, CLDN2, CNKSR2, CPXM2, CYP2E1, ELN, EOMES, GTF2IRD1, IL13RA2, KAZALD1, KLRF1, LRRC31, MROH2A, MTMR11, OMG, OTOA, PDE6G, PLA2G7, PLIN1, PPBP, PTGDR, RAB42, RENBP, RHOBTB1, SLC37A2, SNTG1, TRHDE, UST, VSTM2L, WNT11, XK

Column: 41598_2026_58977_MOESM1_ESM.pdf-311-ENSG00000100027
Genes (35): ABTB3, ACSL6, ADGRG5, AKAP19, ANKRD55, CD200R1, CYP2C19, CYP3A43, CYP7A1, DAPK2, FBLN2, FCGR2B, GPM6A, HSD17B14, ILDR2, KIF19, LRAT, NAGS, OVGP1, PIK3R5, PLAC8, PPP1R3G, PRF1, PTGS1, RANBP3L, RELN, ROPN1B, SCART1, SGCE, SIGLEC9, SSTR1, SYTL5, TCF7, TFF3, ZNRF3

Column: 41598_2026_58977_MOESM1_ESM.pdf-311-YPEL1
Genes (38): ABTB3, ACSL6, ADGRG5, AKAP19, ANKRD55, CCL3, CCL3L1, CCL4L1, CD200R1, CYP2C19, CYP3A43, CYP7A1, DAPK2, FBLN2, FCGR2B, GPM6A, HSD17B14, ILDR2, KIF19, LRAT, NAGS, OVGP1, PIK3R5, PLAC8, PPP1R3G, PRF1, PTGS1, RANBP3L, RELN, ROPN1B, SGCE, SIGLEC9, SSTR1, SYTL5, TCF7, TFF3, XK, ZNRF3

Column: 41598_2026_58977_MOESM1_ESM.pdf-312-ENSG00000235077
Genes (37): AIFM3, ARHGEF28, C1QTNF3, CCDC196, CCRL2, CD72, DNASE1L3, DPEP2, EXPH5, FAM167B, FMOD, IGSF23, IHH, IL36R, KCNJ8, KLHL13, KRTCAP3, LARGE2, LHFPL2, LHX2, LTK, MAPK8IP1, MATK, MS4A4A, NLRP6, OASL, PGM5, PLAAT2, PLD6, RAMP3, SIGLEC11, SIGLEC7, SLC1A2, SLC2A4, TTC7B, UGT1A6, ZNF775

Column: 41598_2026_58977_MOESM1_ESM.pdf-312-NA
Genes (40): AIFM3, ARHGEF28, C1QTNF3, CCDC196, CCL4L2, CCRL2, CD72, DNASE1L3, DPEP2, EXPH5, FAM167B, FCGR2C, FMOD, IGSF23, IHH, IL36R, KCNJ8, KLHL13, KRTCAP3, LARGE2, LHFPL2, LHX2, LTK, MAPK8IP1, MATK, MS4A4A, NLRP6, OASL, PGM5, PLAAT2, PLD6, RAMP3, SIGLEC11, SIGLEC7, SLC1A2, SLC2A4, TTC7B, UGT1A6, XK, ZNF775

Column: 41598_2026_58977_MOESM1_ESM.pdf-313-ENSG00000150722
Genes (38): ACSS3, ALDH1L1, BMF, BMP5, BRCA1, BST1, CAMK1D, CD247, CES4A, CIART, CLIC2, CRYM, CTSW, FADS6, FAM151A, FAM47E, FCN2, FGL1, GZMH, IFIT1, INMT, MYRIP, P3H2, RNF43, RPP25, RRAGD, RTL5, SH3BP5, SLC16A11, SLC43A2, SPAG4, TMEM98, TMOD1, TRPM8, TSKU, UGT1A4, ZDHHC19, ZNF577

Column: 41598_2026_58977_MOESM1_ESM.pdf-313-PPP1R1C
Genes (39): ACSS3, ALDH1L1, BMF, BMP5, BRCA1, BST1, CAMK1D, CD247, CES4A, CIART, CLIC2, CRYM, CTSW, FADS6, FAM151A, FAM47E, FCN2, FGL1, GZMH, IFIT1, INMT, MYRIP, P3H2, RNF43, RPP25, RRAGD, RTL5, SH3BP5, SLC16A11, SLC43A2, SPAG4, TMEM98, TMOD1, TRPM8, TSKU, UGT1A4, XK, ZDHHC19, ZNF577

Column: 41598_2026_58977_MOESM1_ESM.pdf-314-ENSG00000010278
Genes (33): ADAM19, APOF, ARHGEF37, C1orf226, DKK3, DPF3, EDNRA, ENPP3, FBP1, FST, GGT1, HMGB3, IL15RA, L3MBTL3, LDB2, LGALS4, LUM, MCM6, MUC3A, NAMPT, PDE7B, PELI1, PGAP4, PIEZO2, RAP1GAP, SLC27A3, SORT1, SPATA6L, SYT17, TCF7L1, TNFRSF12A, TSPAN13, ZC2HC1A

Column: 41598_2026_58977_MOESM1_ESM.pdf-314-CD9
Genes (34): ADAM19, APOF, ARHGEF37, C1orf226, DKK3, DPF3, EDNRA, ENPP3, FBP1, FST, GGT1, HMGB3, IL15RA, L3MBTL3, LDB2, LGALS4, LUM, MCM6, MUC3A, NAMPT, PDE7B, PELI1, PGAP4, PIEZO2, RAP1GAP, SLC27A3, SORT1, SPATA6L, SYT17, TCF7L1, TNFRSF12A, TSPAN13, XK, ZC2HC1A

Column: 41598_2026_58977_MOESM1_ESM.pdf-315-ENSG00000152582
Genes (35): ACE2, ASPM, BCL6B, BTBD16, C11orf97, C12orf75, CCN6, COL12A1, DOK6, ENHO, FAM107A, FGFR2, FNIP2, FRMD6, GGTLC1, GGTLC2, GNAO1, GOLM1, GUCY1A2, HELLS, KLHL3, LAMA4, MTFP1, MTHFD2L, NAV2, NINJ2, PDGFRA, POSTN, SACK1G, SPATA6, SYT12, TMC4, TRNP1, TWNK, ZNF462

Column: 41598_2026_58977_MOESM1_ESM.pdf-315-SPEF2
Genes (36): ACE2, ASPM, BCL6B, BTBD16, C11orf97, C12orf75, CCN6, COL12A1, DOK6, ENHO, FAM107A, FGFR2, FNIP2, FRMD6, GGTLC1, GGTLC2, GNAO1, GOLM1, GUCY1A2, HELLS, KLHL3, LAMA4, LOC102724197, MTFP1, MTHFD2L, NAV2, NINJ2, PDGFRA, POSTN, SACK1G, SPATA6, SYT12, TMC4, TRNP1, XK, ZNF462

Column: 41598_2026_58977_MOESM1_ESM.pdf-316-ENSG00000163874
Genes (40): ADAMTS1, ADGRD1, APOLD1, ASPG, BRCA2, CDT1, CEACAM19, CENPU, CFAP65, CLPTM1L, CMYA5, CRYAB, CXCL2, DSEL, EGR2, EMP1, EPB41L4A, FOXD2, GDPD4, GINS2, GINS3, GJA4, GLDC, GLIS3, HEPACAM, HMCN2, MYOM1, NOX1, NR4A1, PCDH17, PHLDA1, PLCE1, RAPGEF5, RHOJ, SAA1, SLC12A2, SPRY4, TMEM54, TPPP3, XPNPEP2

Column: 41598_2026_58977_MOESM1_ESM.pdf-316-ZC3H12A
Genes (41): ADAMTS1, ADGRD1, APOLD1, ASPG, BRCA2, CDT1, CEACAM19, CENPU, CFAP65, CLPTM1L, CMYA5, CRYAB, CXCL2, DSEL, EGR2, EMP1, EPB41L4A, FOXD2, GDPD4, GINS2, GINS3, GJA4, GLDC, GLIS3, HEPACAM, HMCN2, MYOM1, NOX1, NR4A1, PCDH17, PHLDA1, PLCE1, RAPGEF5, RHOJ, SAA1, SLC12A2, SPRY4, TMEM54, TPPP3, XK, XPNPEP2

Column: 41598_2026_58977_MOESM1_ESM.pdf-317-ENSG00000077942
Genes (38): ACSM1, ADAMTS10, ADAMTS9, AMDHD1, BBOX1, BEX1, CHRNE, CLEC14A, COL5A3, COXFA4L2, DBH, DLG3, EMCN, FGF23, GPR160, ID1, LEPR, LPAR1, MAP1B, MCM2, MFGE8, MMP2, NOL4, PLAT, RASSF6, SAA2, SLC35G1, SORCS2, SOX18, SOX4, SPARCL1, STAG3, SULF2, SYT7, TBX2, TFPI2, TGFA, ZNF257

Column: 41598_2026_58977_MOESM1_ESM.pdf-317-FBLN1
Genes (39): ACSM1, ADAMTS10, ADAMTS9, AMDHD1, BBOX1, BEX1, CHRNE, CLEC14A, COL5A3, COXFA4L2, DBH, DLG3, EMCN, FGF23, GPR160, ID1, LEPR, LPAR1, MAP1B, MCM2, MFGE8, MMP2, NOL4, PLAT, RASSF6, SAA2, SLC35G1, SORCS2, SOX18, SOX4, SPARCL1, STAG3, SULF2, SYT7, TBX2, TFPI2, TGFA, XK, ZNF257

Column: 41598_2026_58977_MOESM1_ESM.pdf-318-ENSG00000054938
Genes (33): BTNL9, C7, CCDC148, CCDC38, CCNP, CDH19, CHIC1, CIT, COL4A4, CYFIP2, DMKN, DPT, E2F1, ENPP2, ENPP5, GPR162, JAG1, MB, MYH11, NES, NFASC, PAQR4, PCDH9, PKHD1, PRSS3, PTP4A3, RANBP17, RGCC, SDSL, SOD3, SULT1C4, TBX15, WNT4

Column: 41598_2026_58977_MOESM1_ESM.pdf-318-CHRDL2
Genes (34): BTNL9, C7, CCDC148, CCDC38, CCNP, CDH19, CHIC1, CIT, COL4A4, CYFIP2, DMKN, DPT, E2F1, ENPP2, ENPP5, GPR162, JAG1, MB, MYH11, NES, NFASC, PAQR4, PCDH9, PKHD1, PRSS3, PTP4A3, RANBP17, RGCC, SDSL, SOD3, SULT1C4, TBX15, WNT4, XK

Column: 41598_2026_58977_MOESM1_ESM.pdf-319-ENSG00000184515
Genes (33): BEND3, BEX2, C15orf62, C6orf141, CDC45, CHI3L1, CHST9, CXCL1, DIPK2B, EFNB2, EPHA3, EPHB1, ESRRG, FBF1, HAMP, HOMER1, IGFBP2, ITGA3, MSX1, NAV3, NPNT, NRG3, PF4V1, PLA2G2A, PLEKHB1, PTK7, RDH12, RET, RMI2, SACK1F, SOBP, SOX17, SPHK1

Column: 41598_2026_58977_MOESM1_ESM.pdf-319-BEX5
Genes (36): BEND3, BEX2, C15orf62, C6orf141, CDC45, CHI3L1, CHST9, CXCL1, DIPK2B, EFNB2, EPHA3, EPHB1, ESRRG, FBF1, HAMP, HOMER1, IGFBP2, ITGA3, MSX1, NAV3, NPNT, NRG3, PCDH20, PF4V1, PLA2G2A, PLEKHB1, PTK7, RDH12, RET, RHEX, RMI2, SACK1F, SOBP, SOX17, SPHK1, XK

Column: 41598_2026_58977_MOESM1_ESM.pdf-320-ENSG00000073146
Genes (40): AFF3, CACNA2D3, CCDC8, CCL20, CCL21, CD1E, CDHR2, CRP, DLL4, DNAH6, EXO1, FAM13C, FOXS1, GPR88, GRAMD1B, HKDC1, HSD3B2, ILDR1, KCNJ15, LEFTY1, LRCOL1, MGP, NNMT, NOTCH3, NRARP, P2RY1, PDGFD, PLCXD3, PMEPA1, PODXL, PRR15L, REM1, SCD5, SCGB3A1, SLC5A10, SLPI, SNAP25, TAS1R3, TRABD2A, UNC93A

Column: 41598_2026_58977_MOESM1_ESM.pdf-320-MOV10L1
Genes (41): AFF3, CACNA2D3, CCDC8, CCL20, CCL21, CD1E, CDHR2, CRP, DLL4, DNAH6, EXO1, FAM13C, FOXS1, GPR88, GRAMD1B, HKDC1, HSD3B2, ILDR1, KCNJ15, LEFTY1, LRCOL1, MGP, NNMT, NOTCH3, NRARP, P2RY1, PDGFD, PLCXD3, PMEPA1, PODXL, PRR15L, REM1, SCD5, SCGB3A1, SLC5A10, SLPI, SNAP25, TAS1R3, TRABD2A, UNC93A, XK

Column: 41598_2026_58977_MOESM1_ESM.pdf-321-ENSG00000157404
Genes (36): ADTRP, ANXA13, BHLHE22, BICC1, BMAL2, CCNO, CYP27C1, FAM3B, FKBP1B, FLRT2, GLS2, GRM8, GULP1, HEY1, INHBB, JAG2, KCNC2, KIF5C, L1CAM, NPW, OLFML2A, OXTR, PLVAP, POF1B, RASL11B, RERGL, SMIM24, SPINT1, SPP1, TENM3, TESC, TGFB2, TNFSF15, TRIM9, VSIG2, WFDC2

Column: 41598_2026_58977_MOESM1_ESM.pdf-321-KIT
Genes (38): ADTRP, ANXA13, BHLHE22, BICC1, BMAL2, CCNO, CYP27C1, FAM3B, FKBP1B, FLRT2, GLS2, GRM8, GULP1, HEY1, INHBB, JAG2, KCNC2, KIF5C, L1CAM, NPBWR1, NPW, OLFML2A, OXTR, PLVAP, POF1B, RASL11B, RERGL, SMIM24, SPINT1, SPP1, TENM3, TESC, TGFB2, TNFSF15, TRIM9, VSIG2, WFDC2, XK

Column: 41598_2026_58977_MOESM1_ESM.pdf-322-ENSG00000010319
Genes (35): ALKAL2, ATP1A2, BDKRB2, C1QL1, CD34, CFAP74, CFTR, CH25H, CIDEA, CLIC6, COL15A1, CSPG4, GLRB, HUNK, ITGB8, KNDC1, LAMC3, LRP2, LRRC1, MECOM, PCLO, PLP1, POU2AF3, RASL12, SCGN, SDS, SEMA3E, SIM1, SULT1C2, TMEM125, TMEM45B, TPSAB1, TPSB2, TPSD1, UPP2

Column: 41598_2026_58977_MOESM1_ESM.pdf-322-SEMA3G
Genes (37): ALKAL2, ATP1A2, BDKRB2, C1QL1, CD34, CFAP74, CFTR, CH25H, CIDEA, CLIC6, COL15A1, CSPG4, GLRB, HUNK, ITGB8, KNDC1, LAMC3, LRP2, LRRC1, MECOM, PCLO, PLP1, POU2AF3, RASL12, SCGN, SDS, SEMA3E, SIM1, SPON1, SULT1C2, TMEM125, TMEM45B, TPSAB1, TPSB2, TPSD1, UPP2, XK

Column: 41598_2026_58977_MOESM1_ESM.pdf-323-ENSG00000219438
Genes (40): ADRA2A, ALKAL1, ARMH4, B3GALT5, B3GAT1, B3GNT3, C1orf116, CBLN1, CCL19, CDH6, CHRM3, CLDN4, COX4I2, CPA3, ELOVL7, EPCAM, EPCIP, ERICH5, ESRP1, FAM9B, FXYD2, GABRP, GGT6, HAL, HIGD1B, IL20RA, LAMC2, PDZK1IP1, PI16, PROM1, RASEF, SCN7A, SEZ6L2, SLCO2A1, SOX9, STC1, SV2B, SYT13, TTYH1, USH1C

Column: 41598_2026_58977_MOESM1_ESM.pdf-323-FAM19A5
Genes (43): ADRA2A, ALKAL1, ANXA8, ANXA8L1, ARMH4, B3GALT5, B3GAT1, B3GNT3, C1orf116, CBLN1, CCL19, CDH6, CHRM3, CLDN4, COX4I2, CPA3, ELOVL7, EPCAM, EPCIP, ERICH5, ESRP1, FAM9B, FXYD2, GABRP, GGT6, HAL, HIGD1B, IL20RA, LAMC2, PDZK1IP1, PI16, PROM1, RASEF, SCN7A, SEZ6L2, SLCO2A1, SOX9, STC1, SV2B, SYT13, TTYH1, USH1C, XK

Column: 41598_2026_58977_MOESM1_ESM.pdf-324-ENSG00000146038; 41598_2026_58977_MOESM1_ESM.pdf-324-DCDC2
Genes (25): AIF1L, APCDD1, AQP1, ARSF, CHST4, CLDN10, CXCL6, ETV4, KRT19, KRT7, MMP7, NPTX2, PLPP2, PWWP3B, RAB25, SFRP5, SLC34A2, SLC5A1, SLC5A12, SLC6A19, SLITRK3, SSUH2, TACSTD2, VEPH1, VTCN1
